Paper: PMC11845629
Source: Rummagene, which extracts columns of genes from supplementary tables. Genes are given as human symbols even where the study used another organism, and not in the table's order.

Column: 41525_2025_Article_478.nxml-Table_1-OMIM_gene_s
Genes (19): JAK1, EPM2A, POC1B, SLC9A6, PPP1R12A, COL17A1, CACNA1A, PHOX2B, RAD51C, RAG2, EXT2, MNX1, EDA, ZMIZ1, BRCA1, PKLR, REST, TANGO2, WWOX
